Paper: PMC8991390
Source: Rummagene, which extracts columns of genes from supplementary tables. Genes are given as human symbols even where the study used another organism, and not in the table's order.

Column: BMRI2022-8510842.nxml--Gene; BMRI2022-8510842.nxml--Unnamed_0
Caption: structure. Quercetin, kaempferol, and beta-carotene have good binding potential with MAPK pathway target genes (**Table 4**)  Binding energy of the selected compounds to the core genesEGFVEGFAEGFRMAPK1/ERK2C-MYCC-FOSCASP3AKT1MAPK8/JNK1C-JUN
Genes (6): EGFR VEGFA FOS CASP3 AKT1 EGF

Column: BMRI2022-8510842.nxml--GENE_NAME
Genes (85): HSPB1 AR CASP8 ERBB3 ODC1 PGR RB1 VCAM1 ICAM1 CXCL2 DUOX2 IFNG MMP1 BCL2L1 SERPINE1 GSTM1 MMP2 CTNNB1 BIRC5 CCL2 CDKN1A F3 SPP1 NFE2L2 EGF SLPI BAX CHRM3 AHR CYP3A4 GSTP1 EGFR GJA1 CYP1A1 SLC6A4 PARP1 CYP1A2 FOS TP53 CRP ERBB2 SELE MMP9 GSK3B NFKBIA CD40LG PLAT CASP3 SOD1 CXCL8 CLDN4 NOS2 NOS3 RASSF1 MMP3 ALB IKBKB MAPK1 CHUK IL6 HIF1A JUN NQO1 PTGS2 CCNB1 PPARG VEGFA MAPK14 IL10 IGF2 CCND1 MYC THBD MPO IL1B PTGS1 IL1A IL2 CAV1 CASP9 MAPK8 PLAU AKT1 BCL2 ALOX5
